Source: Rummagene, which extracts columns of genes from supplementary tables. Genes are given as human symbols even where the study used another organism, and not in the table's order.

Genes (165): JUNB, JUN, FN1, ATP8A2, ANK1, CETN2, BBS9, FADD, PDIA3, FASLG, TCF3, FEN1, NTRK1, MUC1, TMEM53, OLAH, TYMS, PTGS1, ALG14, SOX10, AHR, PAK1, TYMP, AXIN1, VASP, MMP9, PRPS1, CAT, IL10RB, SETD1A, RIPK1, MSH2, YY1, SMARCE1, TAL1, CEACAM6, PPBP, WWP1, MMP2, MMP14, GSTM1, MUC2, LRP6, ICAM3, SLC6A3, WNT7A, FLNA, TRIP13, JUP, HRH3, ARL6, HOOK2, PFN2, P4HB, IL22, NINL, MEIOB, ALMS1, KPNB1, ATF2, CTSG, RAD21, GADD45A, TP63, FGF6, CEACAM1, DVL2, WNT5A, IL10RA, ANAPC2, PLA2G2A, ZBTB17, CLEC4M, ITGB1, DNA2, MSRA, PCNA, AGR2, CSTA, EEA1, TCEA2, MTNR1B, CSNK2A1, SRP54, MUC7, CTAG1A, PRDM10, ADAT3, CTNNB1, CLN3, CSN1S1, EXOSC1, ABCC1, PAX3, CYP2E1, RHOU, FASN, ATM, ITGAL, CREBBP, DUSP1, ITGA5, TIMP1, RPS23, ARNT, CAPZA1, CHD9, NEDD4, MAPK14, LMO1, MAPKAPK2, L1CAM, CFLAR, GSTA3, DPP3, COG8, CENPA, KHSRP, RPL8, RPL23, DLC1, ITGB7, WDR82, GSTA1, CYP1A1, BBS2, CRP, MTTP, IGF2BP2, CTSL, CCDC73, KIF11, TRAF3IP3, WNT3A, TIMP2, IMPA1, EXOSC2, GJB1, CTAG2, KLRK1, RPS29, FGFR2, ADA, WNT7B, ALG13, RPS12, PCM1, INVS, MTR, APH1A, MAP2K6, WNT2, FBXO27, DBH, EPAS1, CEP290, HIC1, COG3, SVIL, DPYD, CWC22, IL10, S100B, BBS4, NUP153
Column: pone.0129474.s003.docx-0-Name
Caption: for esophageal cancer and termed significant candidate genes and chemicals. Readers can refer to **S2 Table**  164 significant candidate genes and 24 significant candidate chemicals and their betweenness and permutation P-values(DOCX)  Click here for additional data file

Genes (37): SPINK7, RTTN, KRT6B, ARL6IP6, RAET1E, CLIC4, DSN1, ZNF517, TFF1, ODC1, MAGEA9, MSMB, CRNN, BRD10, DMTF1, CASP10, TBC1D22A, FOLH1, SULF1, FZD4, LYPD3, FBXO4, TPR, IL22RA1, BRDT, WWOX, CDKN2A, ERBB2, AGTPBP1, PHF19, CARMIL1, GALNT12, TRPV6, LAMP3, GRB7, KRAS, MUTYH
Column: pone.0129474.s001.docx-0-APC
Caption: finally obtained 156 unique genes related to esophageal cancer. These genes are listed in **S1 File**  156 genes and 30 chemicals related to esophageal cancer(DOCX)  Click here for additional data file

Genes (38): RHCG, CEACAM7, MAPK6, LATS2, TTBK1, ARMC9, SRP72, PLS3, SULF2, DPP4, KRT13, LRRC8E, FGD5, SIRPB1, ECRG4, COL19A1, KIDINS220, TGFBR2, DERL1, IRF1, TMPRSS11A, FZD5, CT45A5, NFASC, XPNPEP3, FZD1, CYP2B6, HEPHL1, ERO1A, LZTFL1, GBP6, ECHDC3, ZNF766, KRT6C, MSR1, AIFM2, CD38, WT1
Column: pone.0129474.s001.docx-0-HTR

Genes (36): LZTS1, DKK4, DSC3, ESYT2, KRT19, CEP55, LSP1, LCN2, TP53, SLC1A5, UIMC1, HJURP, RHOA, FGF8, MSRB3, KRT7, KLC4, CAAP1, PARN, NIPBL, TNFRSF10B, FZD10, ALOX12, ADAMTS9, YAP1, ARMCX5, GJB2, ENPP7, FZD7, PROM2, CDH1, STARD3, SERPINB4, CTSB, MMP10, COL7A1
Column: pone.0129474.s001.docx-0-MET

Genes (37): KLF6, FZD9, EOGT, FHIT, FANCD2, ZC3H14, CAPN13, ANAPC5, KRT78, FZD2, ADAT2, LTA4H, BKGD, CLCA2, TNFRSF6B, TRAF4, SNX16, USH2A, ASCC1, DLEC1, COXFA4L3, STK33, GON4L, PSCA, RNF6, CDKN1B, TCAIM, MAGEA6, DSG1, CYP2C19, MUC4, SMARCAD1, MMP13, HSPB1, LITAF, KRT6A, PCNX3
Column: pone.0129474.s001.docx-0-PNN

Genes (462): NCOA1, CYP2E1, RAD21, U2AF2, WDR5, BBS9, PLCG1, XPC, HDAC3, DBH, L1CAM, CTSG, ATF2, RPL11, DLC1, VCL, ANAPC2, GTF2B, ITGB7, BAG2, FYN, ITGA4, MMP2, FLNA, CXCL1, HTR1A, NDC80, CASP3, NDN, POLR2E, CYP1A1, FGFR1, GADD45A, BIRC2, VHL, IGF2BP2, PDGFRB, RARA, ESR1, YY1, BBS4, GSK3B, STAT3, GRB2, TARDBP, FADD, CXCL8, DHFR, JAK1, RPL23, WNT3A, WASL, LMO1, ITGA5, CLN3, IL22, PSMD4, CTAG2, NEDD4, RBX1, LSM7, SUFU, LSM1, PTPN11, SGO1, KLRK1, ITGB2, SMC3, PCNA, TRAF2, CUL1, SNCA, LCP2, TYMP, NGF, SLU7, SRSF3, SAP18, ABL1, EIF4G1, CLNS1A, HDAC2, MEIOB, WDR77, IGF1, P4HB, CD4, KIF11, PAX3, H3C1, NAA38, RPL8, RRM2, XRN1, IKBKB, WDR82, RABEP1, INVS, POLR2B, PRKG1, CTDP1, CSTA, FASLG, WNT2, DPP3, RANGAP1, TAL1, STAT6, PRPS1, CDK2, RPS20, ADA, OLAH, ITGA2, IRS1, TRAF3IP3, TSC2, PLK1, IL10RB, JUP, TSG101, EPAS1, GSTA3, TOP1, EIF4E, COL18A1, CAT, IKBKE, JUN, ARL6, WNT5A, CYP19A1, SF3A2, MUC2, PRPF38A, HIF1A, U2AF1, ZNF207, RPS29, TGFBR1, PTK2, SMAD2, PIK3R1, GLI2, IL10, SVIL, TNFRSF1A, CHEK1, PLG, MMP9, SKP1, KHSRP, DNMT1, NXF1, RAF1, PTCH1, NR3C1, SMAD7, PDIA3, JUND, ICAM3, FGFR2, IL10RA, UPF3B, KPNB1, EGFR, HNRNPK, NGFR, MUC7, SMAD3, PPIG, PTGS2, DUSP1, CDC25B, CEACAM1, ABCB1, CYP2B6, CREBBP, CDH2, ITGA8, DDB1, MAPT, AR, EXOSC1, TGFB1, BCL2L1, HIC1, SOX10, ATM, HAUS6, FASN, MCL1, MUC1, COG2, FOS, MTOR, FEN1, TBP, WNT7B, AKT1, TCF3, HSPA8, RBBP5, BUB3, CFLAR, PPP2R1A, CYP2C9, RIPK1, SERPINE1, CALR, RAC1, ANAPC1, FYB1, RNPS1, RPS6, DDB2, MAPK14, PXN, ABCG2, NEDD8, CAPZA1, MSRA, ALG13, ITGAL, HFE, TIMP2, AURKB, APOA1, STUB1, IGF1R, CLEC4M, BCL2, CHD9, ALG14, ADAT3, SMARCE1, ATP8A2, SRP54, MTTP, DYNLL1, UPF1, NUP153, AGR2, WWP1, CYP1A2, FGF6, MMP14, CCNA2, INS-IGF2, LRP6, MTHFR, MEN1, COL1A1, PPARG, MDM2, PLA2G2A, RELA, NCOA3, MAP2K6, ARNT, TIMP1, CDC25C, S100B, FN1, POMC, CCNT1, SRSF1, SRSF4, CXCR2, ITGB1, ATF3, CFTR, ALOX5, PRMT5, MTHFD1, APAF1, RXRA, CETN2, GSTO1, CSN1S1, ADCY2, BUB1B, POLR2A, HOOK2, NINL, RB1, CTSL, RPL5, APH1A, MEF2A, CDC20, JUNB, BCAR1, SMARCA4, GRP, MSH2, MYC, NCK1, CSNK2A1, ALMS1, PTGS1, UPF2, IMPA1, CWC22, RPS23, SNRPD3, ADRB2, RHOU, CDK4, NTRK1, SHC1, EXOSC2, ADRB1, DVL2, MYOD1, CTAG1A, PIK3CA, VASP, COL1A2, BRCA2, ABCC1, ITGA6, CYP3A4, DPYD, BAD, CDKN1A, YWHAB, ITGAV, CASP8, APOB, HDAC1, MED1, PML, SNRPE, MTR, NCOR1, PCM1, TMEM53, FBXW7, PPP2CA, MAPK8, CDC42, TYROBP, GSTA1, RAC2, CANX, YWHAZ, RAB5A, SP1, ALB, LCK, GSTM1, DRD2, NFKBIA, SLC6A3, SETD1A, KIF23, COL17A1, EZR, SLC6A4, MAPK1, LSM2, BCHE, EXOSC8, NHERF1, CCNE1, GGA1, INSR, RAD23B, SRC, EXOSC10, TFRC, RAN, NCOA6, PSMC2, ILK, CCND1, WAS, B2M, FZR1, UBE2I, MAPKAPK2, CTNND1, BUB1, AXIN1, PTPN1, EEA1, VDR, CCNB1, HRH3, SMURF2, BRCA1, TCEA2, AHR, ANK1, PAK1, PPBP, MAP3K7, TYMS, CBL, PFN2, HSPA4, COG8, IGF2, CDK9, WNT7A, PPP2R5A, HSP90AA1, GJB1, SKP2, KHDRBS1, CCDC73, CRK, EIF4A3, CTNNB1, EIF4EBP1, COG3, MAP2K1, HNMT, VCP, ZBTB17, DNA2, VAV1, SOS1, RPS12, BTRC, ITGB4, STAT1, CEP290, ARHGDIA, IGFBP3, SRSF2, TOP2A, CEACAM6, CDC6, CENPA, TP63, SEBOX, TNF, SYK, MTNR1B, FBXO27, GSTA4, SIKE1, HMGCR, EP300, PSEN1, ICAM1, TRIP13, BBS2, RASA1, SUMO1, JAK2, IGF2R, CLSPN, E2F1, UBC, IRF3, KAT5, SHH, HRAS, CRP
Column: pone.0129474.s002.docx-0-Name
Caption: chemicals were extracted. These genes and chemicals and their betweenness values are listed in **S1 Table**  463 candidate genes and 90 candidate chemicals and their betweenness and permutation P-values(DOCX)  Click here for additional data file

Paper: PMC4461353
